Paper: PMC11181359
Gene lists read by software from the paper's tables and supplementary files (Rummagene). Names were converted to human gene symbols, whatever the organism studied; row order is not kept.

Column: BLOOD_BLD-2023-021777-mmc1.pdf-5-A_Bonferroni_p_0_05; BLOOD_BLD-2023-021777-mmc1.pdf-5-Unnamed_0
Genes (54): AACS, ACCS, ACLY, ADCY6, ADGRL4, ADK, ALDOC, AR, AXL, CEBPD, CIZ1, COPG1, CYFIP1, DDX21, FXYD5, GRPEL1, ITGA5, KIF11, KLHL26, LONP1, LYPD1, MARK4, MDH2, ME1, MSN, NFATC3, NOP14, PABPC4, PDIA4, POFUT2, POSTN, PPIB, PRMT1, PRMT2IP, PSAT1, PXN, R3HDM2, RNF216, RPL18, RPL29, SBF1, SMDT1, SMG9, SPIN1, SRGN, TALDO1, THAP4, TMEM144, TNFRSF1A, TOP2A, TRIB1, URB2, VEPH1, YARS1

Column: BLOOD_BLD-2023-021777-mmc1.pdf-20-Ensembl_Gene_ID; BLOOD_BLD-2023-021777-mmc1.pdf-20-Official_gene
Genes (28): ACTN1, ADAMTS18, APP, ASNS, ATP1A1, BAG2, BCR, BMP6, HSP90AB1, KALRN, LDHA, LRRC32, MCL1, MMRN2, MTHFD2, NOB1, NOLC1, PCDH9, PLSCR4, PSAT1, SLC1A1, SLC7A5, SLC9A7, SUSD5, TBX18, TIMP1, TRIB1, TXNDC5
